Paper: PMC2901389
Gene lists read by software from the paper's tables and supplementary files (Rummagene). Names were converted to human gene symbols, whatever the organism studied; row order is not kept.

Column: pone.0011502.s003.xls-Sheet1-Gene_Symbol
Caption: 24, 48, and 72 hours are included as Supporting Information (Tables S1, S2, and **S3**)  Genes differentially expressed (p<0.05, fold-change >2) between control and forskolin treated basilar papillae after 72 hours in culture.(0.52 MB XLS)  Click here for additional data file
Genes (1390): A2M, AACS, AADACL2, AAK1, AAR2, ABCB7, ABCC5, ABCD3, ABCF2, ABHD13, ABLIM2, ABLIM3, ABRACL, ABTB3, ACADS, ACAT2, ACBD7, ACOT9, ACOX3, ACP1, ACSBG1, ACSF2, ACSL3, ACTBL2, ACTL6A, ACTR10, ACTR3, ACTR5, ACTR6, ADAM17, ADAM33, ADAMTS17, ADAMTS20, ADAMTS5, ADCYAP1, ADGRF5, ADGRG1, ADGRG6, ADGRV1, ADHFE1, ADM, ADRM1, AFG1L, AFG2A, AGA, AGPAT2, AGPS, AGR3, AHCYL1, AHNAK2, AK4, AKAP1, AKAP17A, AKR1A1, AKT3, ALDH5A1, ALDH9A1, ALDOB, ALG5, ALKBH2, AMER2, AMPH, AMY2A, ANAPC10, ANAPC13, ANAPC4, ANGEL1, ANGPTL1, ANKK1, ANKRD13A, ANKRD22, ANKRD34A, ANKS1B, ANKS6, ANO6, ANO8, ANPEP, ANTXR2, ANXA1, AP4E1, APCDD1L, APEH, APIP, APLF, APMAP, APOH, APOOL, APPL2, AQR, ARAP2, ARFGAP2, ARHGAP10, ARHGAP15, ARHGAP18, ARHGEF10, ARID5B, ARL2BP, ARL6IP1, ARMC7, ARRDC2, ASB12, ASB5, ASB9, ASCC3, ASMTL, ASPH, ASPHD2, ASPNAT, ASXL3, ATAD1, ATE1, ATF3, ATG12, ATG7, ATOH8, ATP13A4, ATP23, ATP2B1, ATP2C1, ATP5F1C, ATP6V0A4, ATP6V0B, ATP6V0D2, ATP6V1C2, ATP6V1H, ATP9B, ATPAF2, ATRX, ATXN10, AURKA, AXIN2, B3GAT2, B3GNT2, B4GALNT3, B4GALT3, BABAM2, BACH1, BAG2, BAMBI, BATF3, BBS12, BCCIP, BCLAF1, BDH2, BEAN1, BHLHE40, BIN1, BIVM, BLNK, BLOC1S6, BMERB1, BNIP3L, BOC, BORA, BPNT1, BPNT2, BRCA1, BRCC3, BRD8, BTBD3, C7orf25, C8G, CA10, CA2, CAAP1, CACNA1B, CACNA1D, CACNB4, CACNG7, CACUL1, CADM1, CADM2, CALB1, CALB2, CALML4, CAMKK1, CAPRIN2, CAPSL, CAPZA1, CAPZA2, CARHSP1, CASK, CAVIN1, CAVIN2, CBLN4, CBR4, CBX3, CCDC125, CCDC14, CCDC18, CCDC28A, CCDC34, CCDC51, CCDC57, CCDC59, CCDC66, CCDC88A, CCDC91, CCDC92, CCK, CCN4, CCNB2, CCNB3, CCNH, CCNI, CCNL1, CD247, CD276, CD36, CD44, CD74, CD81, CDADC1, CDC123, CDC37, CDC42EP3, CDCA3, CDH13, CDH20, CDH4, CDIN1, CDK19, CDKN1B, CELA2A, CENPC, CENPF, CENPL, CENPM, CENPP, CENPQ, CENPU, CENPV, CEP20, CEP70, CEP76, CERKL, CETN2, CFAP251, CFAP300, CHAD, CHCHD1, CHCHD7, CHD1L, CHD7, CHGA, CHID1, CHLSN, CHORDC1, CHPT1, CHRDL1, CHST8, CINP, CIP2A, CIRBP, CKAP2L, CLCA2, CLDN5, CLDN8, CLIC4, CLIP1, CLMN, CLN5, CLPTM1L, CMBL, CNIH1, CNOT10, CNOT6, CNP, CNR1, COA8, COG2, COG6, COG7, COL15A1, COL3A1, COL4A2, COL6A1, COL6A2, COL6A3, COMMD10, COMP, COQ3, CORO2A, CP, CPM, CPNE4, CPT2, CPTP, CPZ, CRAT, CREB3, CRISP3, CRISPLD2, CRYM, CRYZ, CRYZL1, CSF1R, CSGALNACT2, CSNK1D, CSRP1, CSRP2, CTNS, CTSO, CTSZ, CTTN, CTTNBP2, CUL1, CUL2, CUL5, CWC25, CXCL14, CXCR4, CYCS, CYLD, DAB2IP, DBNDD2, DBT, DCAF7, DCBLD1, DCK, DCLK1, DCLRE1A, DCTN5, DCUN1D1, DDHD1, DDOST, DDX47, DDX51, DEGS1, DEPTOR, DERA, DERL2, DGKI, DGKQ, DHCR24, DHFR, DHRS2, DHRS3, DHRS7B, DHX35, DIMT1, DIP2C, DIPK1B, DKC1, DLC1, DLG5, DLGAP5, DLK1, DLX5, DMD, DNAAF1, DNAAF5, DNAJC10, DNAJC15, DNAJC18, DNM1, DOCK5, DOK7, DOLK, DPH3, DPH5, DPM1, DPP10, DPP8, DPY19L3, DPYSL2, DPYSL3, DTNA, DTNBP1, DTX3L, DUS2, DUSP1, DUSP19, DUT, DYDC1, DYNC2I1, DYRK3, E2F1, ECHDC2, ECI2, EDARADD, EDEM2, EDIL3, EDN2, EEF1A2, EEF1AKMT1, EFCAB11, EFHD1, EFR3A, EGFL7, EGFR, EGLN1, EGLN3, EHMT1, EIF6, EIPR1, ELAC2, ELOC, ELOVL1, ELP4, ELP6, EME1, ENO2, ENTPD7, ENTREP1, EPHA3, EPHA5, EPHB6, EPHX4, ERBIN, ERG, ERGIC2, ERGIC3, ERO1A, ERRFI1, ETFDH, EVL, EXOSC10, EXOSC7, F13A1, FAAH, FABP3, FABP4, FABP5, FADS2, FAIM, FAM110D, FAM114A2, FAM20B, FAM222B, FAM3B, FAM81A, FAM91A1, FAN1, FANCL, FARSB, FASN, FBXO2, FBXO31, FBXO8, FBXW4, FBXW8, FCF1, FCN2, FDPS, FEN1, FERMT1, FERRY3, FGD4, FGD6, FGF9, FGFR3, FGFRL1, FGL1, FIBIN, FICD, FIGN, FIGNL1, FLNB, FLT1, FLVCR1, FNIP2, FOXG1, FOXN4, FRMPD4, FRRS1L, FUT8, FZD10, GADD45G, GALNT16, GALNT17, GALNT5, GALNT9, GAS2L3, GAS7, GBE1, GBGT1, GCAT, GCLM, GCNT7, GCSH, GDAP2, GDPD5, GFPT2, GGCT, GGT1, GGT7, GINS3, GJB6, GK5, GLB1, GLRX2, GLRX5, GLS, GLT8D1, GLTP, GLUD1, GLUL, GNA11, GNAI1, GNAS, GNB3, GNG2, GNL3, GNPDA2, GNS, GORASP2, GPALPP1, GPAT4, GPATCH11, GPBP1L1, GPC4, GPR107, GPR143, GPR146, GPR153, GPR176, GPRC5B, GPT2, GRAMD2A, GRB10, GRB2, GRIA2, GRIK1, GRK4, GSKIP, GSN, GSR, GSTK1, GSTZ1, GTF3C5, GTPBP6, GUCY1A2, GUK1, GZF1, HABP4, HACD2, HACD3, HAT1, HCN2, HEATR1, HEBP1, HECTD2, HELLS, HEMK2, HEPH, HES5, HES6, HGSNAT, HIBCH, HIF1AN, HINT1, HIPK3, HMBOX1, HMBS, HMCES, HMG20A, HMGB2, HMGN3, HNRNPA0, HOPX, HPX, HS1BP3, HS3ST1, HSD17B4, HSDL1, HSPA4L, HTR1E, ICE2, ID4, IDH1, IDI1, IFT122, IFT57, IFT70A, IFT81, IFT88, IGDCC3, IGFBP1, IGFBP3, IGSF10, IKBKB, IL13RA1, IL16, IL17REL, IL1RAP, IL22RA1, IL2RG, IMMP1L, IMPA1, INCENP, INPP4A, INTS10, INTS2, IPMK, IPO5, IPPK, IQGAP1, IQUB, IRAK1BP1, IRF4, IRF6, ISLR, ITFG1, ITGA1, ITGA3, ITGA8, ITGB1BP1, ITPKB, ITPR1, IWS1, JAM2, JARID2, JAZF1, KANK4, KAT6A, KBTBD8, KCNAB1, KCND2, KCNH7, KCNJ15, KCNJ16, KCNRG, KCTD10, KCTD20, KCTD4, KIAA1958, KIF13B, KIF1A, KIF23, KLF1, KLF10, KLF13, KLF2, KLF6, KLHDC4, KLHL26, KNTC1, KPNA2, KRT19, KRT75, KSR1, L3HYPDH, L3MBTL2, LACTB2, LANCL1, LARP4, LARS2, LAS1L, LCLAT1, LCMT1, LCMT2, LCORL, LGALS1, LGALS3, LGI1, LIFR, LIMK1, LIN52, LINGO2, LLPH, LMBRD1, LMCD1, LMNB1, LONRF2, LOX, LPAR4, LPCAT1, LPCAT3, LPIN2, LRCH2, LRP11, LRP2, LRRC17, LRRC40, LRRC47, LRRC4C, LRRC59, LRRC73, LRRC8D, LRRN1, LSAMP, LSG1, LSM6, LSM7, LTO1, LURAP1L, LY86, LYRM2, LYRM7, LYST, LZIC, LZTR1, MACO1, MAFF, MAGI2, MAGT1, MAN1B1, MAP1A, MAP1B, MAP2, MAP3K3, MAPK10, MAPK1IP1L, MAPK8, MAPK9, MB21D2, MBD2, MBL2, MCEE, MCM6, MCMBP, MCUB, MDH2, MDM4, MED14, MED6, MELTF, METTL24, METTL5, MFGE8, MFSD1, MFSD11, MGAT3, MGP, MID1, MID1IP1, MIPEP, MIS12, MIS18A, MKKS, MLC1, MLLT3, MLLT6, MMAB, MMP16, MMP23B, MMP9, MORN5, MOSPD1, MOSPD2, MOXD1, MPG, MPP1, MPP7, MPRIP, MRGBP, MRPL51, MRPL53, MRPS12, MRPS16, MRPS34, MRPS35, MSI1, MSI2, MSRA, MST1, MTERF3, MTF1, MTG2, MTMR1, MTMR2, MTMR7, MTMR8, MTMR9, MTX2, MXD1, MXRA7, MYC, MYCBP, MYCBPAP, MYL9, MYLK, MYO10, MYO16, MYO1C, MYO1D, MYO1E, MYO3A, MYO9A, MYO9B, MYOF, NAA35, NACAD, NACC2, NAPB, NASP, NAT10, NAT9, NBL1, NBN, NCAM1, NCOR1, NCS1, NDC80, NDRG1, NDUFA10, NDUFA12, NDUFA5, NDUFA8, NDUFA9, NDUFS1, NDUFS4, NEBL, NEFL, NEFM, NEGR1, NEIL1, NELFA, NENF, NETO2, NEURL1, NEXN, NF1, NFE2L2, NFIB, NFU1, NGLY1, NINJ2, NIPAL3, NIT2, NKIRAS2, NLGN1, NMI, NOG, NOS2, NPRL2, NPTX2, NRBP1, NRG1, NSD1, NSDHL, NSMCE1, NSMF, NT5C3A, NT5C3B, NT5DC1, NTPCR, NUDT2, NUF2, NUFIP1, NUP35, NUP62, NUS1, NXPH2, OC90, OCM, ODF2, ODR4, OIT3, OLAH, OLFML2A, ORC4, ORC5, ORC6, OSBPL1A, OSBPL3, OSBPL5, OSER1, OSGIN2, OTOF, OTOP1, OTUD7A, OVCH2, OXNAD1, OXR1, OXSM, P3H2, P4HA1, PABIR2, PADI3, PAFAH1B1, PAK3, PALM2AKAP2, PAM, PAQR7, PARP14, PARP4, PBK, PCBD1, PCBP3, PCDH17, PCDH9, PCLO, PCNA, PCSK2, PCSK5, PCTP, PDGFB, PDLIM4, PDSS1, PER3, PEX10, PEX2, PEX6, PFDN1, PGD, PHACTR1, PHAF1, PHF12, PHKB, PHYH, PHYKPL, PIGG, PIGN, PIGQ, PIGT, PIGW, PIK3R1, PIK3R4, PIP4K2A, PITHD1, PITPNM3, PLA2G10, PLA2G4A, PLA2G7, PLAC8, PLCD1, PLEK2, PLPBP, PLPP1, PLS1, PLS3, PLSCR5, PMM2, PMP22, PNISR, PNOC, PNPLA7, POFUT2, POGLUT2, POLE2, POLL, POMC, PON2, POPDC3, PORCN, POSTN, POT1, POU2AF1, PPARD, PPCDC, PPID, PPM1E, PPM1F, PPM1M, PPP1R13B, PPP1R16B, PPP1R8, PPP2R2B, PPP2R3A, PPP2R3B, PPP3CA, PPP4R3B, PPRC1, PRC1, PRDX3, PREP, PRKAR2A, PRKCB, PRMT3, PRNP, PROS1, PRPF38A, PRPF40A, PRPSAP2, PRRG1, PRRG4, PSMA6, PSMB2, PSMD3, PSME3, PSMF1, PTCD3, PTDSS1, PTGES, PTGS2, PTMS, PTN, PTPN12, PTPN21, PTPN3, PTPN5, PTPN9, PTPRR, PTPRS, PTTG1, PUS10, PVALB, PXDN, PYROXD1, QDPR, RAB11A, RAB30, RAB3B, RAB3GAP2, RAB5IF, RAB8B, RABL3, RAD17, RALGPS2, RANBP1, RAP1GAP, RAP2C, RARB, RB1CC1, RBM17, RBM24, RBM45, RBPMS, RCC1L, RECQL, REEP3, RELN, RET, RETSAT, RFTN2, RGS3, RGS9BP, RHOB, RHOC, RHOG, RHOJ, RHOQ, RIBC2, RIF1, RILPL2, RIMS1, RINT1, RIPOR2, RLIG1, RNF128, RNF138, RNF166, RNF19A, RNF34, RNFT1, ROBO2, ROGDI, RP2, RPGRIP1L, RPL27, RPL35A, RPLP1, RPP40, RPS12, RPS24, RPS6KA2, RPS6KL1, RRAD, RRM2, RRM2B, RSPH1, RSPO3, RTCA, RTCB, RUFY1, RUNDC3B, RUVBL1, RWDD1, RWDD3, S100A10, SAFB2, SAMD4A, SCAF11, SCAF4, SCARB1, SCARB2, SCD, SCIN, SCUBE1, SDC2, SDC3, SEC14L2, SEC23B, SEC24A, SEC24D, SEMA3A, SEMA3D, SEMA3F, SEMA3G, SEMA4G, SEMA5A, SENP5, SERHL2, SERPINB6, SERPINF2, SERTAD4, SESN1, SETBP1, SETD5, SETX, SF3A3, SF3B3, SFPQ, SFRP1, SGCE, SGPL1, SH3BGR, SH3BGRL, SH3BP2, SH3GL2, SH3YL1, SHANK2, SHQ1, SIDT2, SIMC1, SIPA1L2, SLBP, SLC10A7, SLC16A3, SLC1A6, SLC22A1, SLC23A2, SLC25A24, SLC25A32, SLC29A3, SLC2A3, SLC30A1, SLC30A6, SLC30A9, SLC31A1, SLC33A1, SLC34A2, SLC35B2, SLC35B4, SLC35E1, SLC35F1, SLC35F2, SLC36A1, SLC36A4, SLC37A3, SLC37A4, SLC38A1, SLC39A9, SLC3A1, SLC46A3, SLC49A4, SLC5A1, SLC67A2, SLC68A1, SLC75A1, SLC7A6, SLC8B1, SLC9A8, SLC9B2, SLIT2, SLIT3, SMAD7, SMARCAD1, SMARCB1, SMC2, SMIM14, SMOC2, SMS, SMURF2, SNAP25, SNAP91, SNAPC1, SNAPC5, SNCB, SNCG, SNIP1, SNN, SNRPB, SNRPD3, SNTB1, SNU13, SNX1, SNX9, SOD3, SORBS2, SOX10, SOX4, SOX5, SOX7, SPATA2L, SPCS2, SPI1, SPOPL, SPRYD7, SPTLC3, SRP72, SRSF11, SRSF3, SSB, ST6GALNAC1, ST7L, STARD10, STAT5B, STC1, STC2, STK40, STMN1, STRAP, STX1A, STXBP5, SUCLG2, SUCNR1, SUDS3, SUGP2, SULF2, SUPT5H, SURF1, SYNGR1, SYT11, SYT12, SYT8, TAC1, TACR3, TADA2A, TAF1, TAF13, TAF15, TAF1A, TAOK3, TARS3, TATDN1, TBC1D19, TBCA, TBCE, TBL3, TBX19, TBXT, TCF25, TCIM, TCTN1, TDP1, TEAD4, TECR, TENM2, TENM4, TES, TESC, TFPI, TGFB2, TGFBR1, TGOLN2, THAP12, THBS2, THSD7A, THUMPD2, THYN1, TIAL1, TIMM23, TIPIN, TK1, TLNRD1, TM7SF3, TM9SF3, TMA7, TMBIM4, TMCO1, TMED5, TMEFF2, TMEM100, TMEM106C, TMEM117, TMEM14C, TMEM164, TMEM168, TMEM169, TMEM184C, TMEM259, TMEM26, TMEM267, TMEM38A, TMEM39A, TMEM39B, TMEM61, TMEM64, TMEM70, TMEM74, TMEM9, TMPO, TMPRSS7, TMTC1, TMTC3, TMX3, TNFAIP8, TNFRSF19, TNFRSF1B, TNFRSF8, TNFSF10, TNKS2, TNNC1, TNNC2, TNS1, TOB1, TOB2, TOP3B, TOR1A, TOR4A, TOX3, TP53BP1, TP53INP1, TPD52, TPRKB, TPTE, TRABD, TRAF6, TRIM13, TRIM35, TRIO, TRPV4, TRUB2, TSN, TSPOAP1, TTC19, TTC4, TTC7A, TTC7B, TTC8, TTLL10, TUSC3, TWF1, TXNDC11, TXNDC17, TXNDC5, U2AF1, UBE2D1, UBE2G2, UBE2O, UBE3B, UBIAD1, UBLCP1, UBR3, UBXN6, UFSP2, UGT8, UNC119B, UNG, UNKL, UQCC1, UQCRB, UQCRC2, UROS, USP1, USP42, USP44, USPL1, VAMP7, VAV3, VCAM1, VCAN, VEGFA, VIP, VPS13D, VPS26C, VPS29, VPS35, VPS4B, VRK1, VSNL1, VTA1, VTN, VWA1, VWA2, WASHC3, WDR35, WDR37, WDSUB1, WEE1, WFS1, WNT5A, WRN, WSCD2, WWC1, XIAP, XKR6, XRCC2, XRCC6, YIPF6, YRDC, YTHDC1, ZBTB20, ZBTB8A, ZCCHC2, ZDHHC4, ZFX, ZFYVE1, ZMYND8, ZNF236, ZNF292, ZNF341, ZNF410, ZNF593, ZNF622, ZNHIT6, ZUP1

Column: pone.0011502.s001.xls-Sheet1-Gene_Symbol
Caption: and forskolin conditions at 24, 48, and 72 hours are included as Supporting Information (**Tables S1**)  Genes differentially expressed (p<0.05, fold-change >2) between control and forskolin treated basilar papillae after 24 hours in culture.(0.02 MB XLS)  Click here for additional data file
Genes (18): ABLIM2, ACSBG1, AMPH, ANXA13, BAZ2B, ENOX1, GAS2L3, LHCGR, NUP35, PIGW, PLSCR5, RAB36, RELN, SORBS2, STARD10, THSD7A, TMC2, VAV3

Column: pone.0011502.s002.xls-Sheet1-Gene_Symbol
Caption: conditions at 24, 48, and 72 hours are included as Supporting Information (Tables S1, **S2**)  Genes differentially expressed (p<0.05, fold-change >2) between control and forskolin treated basilar papillae after 48 hours in culture.(0.03 MB XLS)  Click here for additional data file
Genes (11): AMPH, B3GNT2, CERKL, GID8, KCNH7, MPZL1, ODC1, PCSK2, SCN3B, SMPX, SNAP91
